Paper: PMC8789861
Gene lists read by software from the paper's tables and supplementary files (Rummagene). Names were converted to human gene symbols, whatever the organism studied; row order is not kept.

Column: 41467_2022_Article_28028.nxml--Gene
Caption: selectivity of allele-specific targeting could be improved using a mismatched gRNA that differs by **1**  Summary of the selectivity of allele-specific editing on 18 cancer hotspot mutations using perfect, truncated, and mismatched gRNAsPerfect gRNAERBB2IDH1PIK3CAVHLBRAFEGFRGNASKRASCTNNB1FBXW7FGFR3NRASTP53RAC1
Genes (14): BRAF, CTNNB1, EGFR, ERBB2, FBXW7, FGFR3, GNAS, IDH1, KRAS, NRAS, PIK3CA, RAC1, TP53, VHL

Column: 41467_2022_28028_MOESM8_ESM.xlsx-ReadCounts_Allele_library-Gene; 41467_2022_28028_MOESM8_ESM.xlsx-Allele_MOFF_prediction-Gene
Caption: that differs by 1-nt from the mutant and 2-nt from the wildtype allele (Fig. **5**)  Supplementary Data 5
Genes (12): BRAF, CTNNB1, EGFR, ERBB2, FGFR3, GNAS, IDH1, KRAS, NRAS, PIK3CA, RAC1, VHL
